Paper: PMC10932311
Source: Rummagene, which extracts columns of genes from supplementary tables. Genes are given as human symbols even where the study used another organism, and not in the table's order.

Column: ijms-25-02939.nxml-Table_1-E3_Ligase
Genes (7): FBXO22 NEDD4 RNF144A SPOP STUB1 SYVN1 TRIM21

Column: ijms-25-02939.nxml-Table_2-DUBs
Genes (11): COPS5 OTUB1 USP18 USP2 USP20 USP21 USP22 USP5 USP7 USP8 USP9X
